Gene lists read by software from the paper's tables and supplementary files (Rummagene). Names were converted to human gene symbols, whatever the organism studied; row order is not kept.

Genes (6): DUSP4, IGFBP3, INSM1, PTF1A, SKOR1, THBD
Column: 41586_2022_4598_MOESM7_ESM.xlsx-Source_Data_Fig_5b-Unnamed_0; 41586_2022_4598_MOESM7_ESM.xlsx-Source_Data_Fig_5c-Unnamed_0; 41586_2022_4598_MOESM12_ESM.xlsx-Extended_Data_Fig_7i-Unnamed_0

Genes (9): B2M, DUSP4, ENSA, IGFBP3, INSM1, PTF1A, RPS14, SKOR1, THBD
Column: 41586_2022_4598_MOESM7_ESM.xlsx-Source_Data_Fig_5d-Unnamed_0

Genes (534): A2M, AAAS, ABCD3, ABCF1, ACIN1, ACTA2, ACTB, ACTR6, ADAR, AFG3L2, AGK, AHCTF1, AIFM1, AIFM3, AK3, ALDH18A1, ALDOA, ALYREF, ANAPC1, ANAPC10, ANAPC2, AQR, ARGLU1, ARHGEF2, ARL6IP4, ASF1A, ATAD3A, ATAD3B, ATP2A2, ATP5F1B, ATP5MF-PTCD1, ATRX, BACC1, BANF1, BANP, BARD1, BAZ1A, BAZ1B, BCAS2, BCL7A, BCLAF1, BEND3, BPTF, BRCA1, BRD2, BRD4, BTAF1, BUB3, BUD31, C1QBP, C1orf35, CALD1, CALM1, CAPRIN1, CAPZA1, CAPZB, CARHSP1, CBX1, CBX2, CBX3, CBX5, CD2BP2, CDC40, CDC5L, CDK2, CDK5RAP1, CENPB, CENPF, CETN2, CHAF1A, CHAMP1, CHD1, CHD1L, CHD8, CHERP, CHTF18, CHTOP, CLTA, CMAS, CNP, COIL, CPSF3, CSNK2A1, CTBP1, CTNNA2, CWC15, DARS1, DDX1, DDX17, DDX18, DDX21, DDX23, DDX24, DDX3X, DDX41, DDX46, DDX47, DDX5, DDX51, DDX52, DDX54, DEK, DHX15, DHX9, DIAPH3, DKC1, DNAJA3, DNAJB11, DNAJB6, DNMT1, DNTTIP2, DOCK7, DPM1, DSG2, DYNC1H1, DYNLL2, EBNA1BP2, EED, EEF1B2, EEF2, EFTUD2, EIF1, EIF3G, EIF3J, EIF4A1, EIF4A3, EIF5B, ELAVL1, EMD, ERCC3, ERH, ERLIN2, ESRP1, ESRRA, EXOSC8, EZH2, FABP3, FAM133B, FARP1, FBL, FKBP2, FOXP1, FOXP4, FUS, GLE1, GNAS, GNL2, GNL3, GNPNAT1, GPATCH4, GRN, GTF2I, GTPBP4, GTPBP6, H1-0, H1-10, H1-2, H1-3, H1-4, H2AC7, H2AX, H2AZ2, H2BC18, H3C1, H4C1, HADHB, HBA1, HCFC1, HDGFL2, HDGFL3, HDLBP, HEATR1, HMG20A, HMGXB4, HNRNPA1, HNRNPA2B1, HNRNPA3, HNRNPDL, HNRNPK, HNRNPL, HNRNPLL, HNRNPU, HP1BP3, HSP90AA1, HSPG2, IGLL1, IMMT, INTS1, INTS11, INTS13, INTS4, INTS6, INTS7, INTS8, ISY1, KDM5B, KHSRP, KIF20A, KRI1, KRR1, L3MBTL2, LARS1, LAS1L, LBR, LDHA, LEMD2, LEMD3, LIG3, LMNA, LMNB1, LMNB2, LONP1, LUC7L2, LUC7L3, LYAR, MACROH2A1, MACROH2A2, MAGOHB, MBD3, MCM3, MCM5, MDN1, MEAF6, MFAP1, MGA, MKRN2, MLLT1, MPHOSPH8, MRPL11, MRPS15, MRPS31, MRPS9, MRTFA, MTA1, MTHFD2, MTREX, MUCL1, MYBBP1A, MYH10, MYL6, MYO1C, MYO1D, NAT10, NCAPD2, NCBP1, NIPSNAP2, NKAP, NKRF, NOC2L, NOC4L, NOL11, NOL9, NOLC1, NOM1, NOP14, NOP2, NOP56, NOP58, NPM1, NR2F1, NSA2, NSMCE1, NSMCE3, NSMCE4A, NT5DC2, NUDT16L1, NUP107, NUP133, NUP153, NUP160, NUP205, NUP37, NUP93, NUP98, OGN, ORC3, ORC4, ORC5, PARK7, PARP1, PAXBP1, PCBP1, PDCD11, PELP1, PES1, PGK1, PHC2, PHF5A, PHGDH, PI4KA, PIN1, PLK1, PNISR, PNN, PNO1, POLR2B, PPHLN1, PPIA, PPIL1, PPIL3, PPP1CA, PPP1CC, PPP2R1B, PRC1, PRKDC, PRPF19, PRPF31, PRPF38A, PRPF38B, PRPF40A, PRPF8, PSIP1, PTBP1, PTBP3, PTCD3, PUF60, PWP2, QKI, RANBP2, RANGAP1, RARS1, RBBP4, RBBP6, RBM14, RBM22, RBM25, RBM26, RBM28, RBM33, RBM39, RBM4, RBM5, RBM8A, RCN2, RFC2, RFC4, RNF2, RNPS1, RP9, RPF2, RPL10, RPL10A, RPL11, RPL13, RPL13A, RPL14, RPL15, RPL18, RPL18A, RPL19, RPL21, RPL22, RPL23, RPL23A, RPL24, RPL26, RPL27, RPL27A, RPL28, RPL3, RPL31, RPL36A, RPL39, RPL4, RPL5, RPL6, RPL7, RPL7A, RPLP0, RPLP2, RPRD1B, RPS15A, RPS17, RPS19, RPS19BP1, RPS26, RPS3, RPS4X, RPS5, RPS6, RPS8, RPS9, RPSA, RRBP1, RRP12, RSL1D1, RSRC1, RSRC2, RTRAF, RUVBL2, SAMD1, SAP18, SATB2, SCAF11, SCAF4, SCO2, SDF2L1, SENP3, SERBP1, SERPINH1, SERPINI2, SETD1A, SETDB1, SF1, SF3A3, SF3B3, SF3B5, SF3B6, SFPQ, SFSWAP, SLC25A3, SLC25A5, SLC25A6, SLC39A7, SLTM, SMARCB1, SMC2, SMC4, SMC5, SMC6, SMPD4, SMU1, SNRNP200, SNRNP27, SNRNP40, SNRNP70, SNRPA, SNRPB, SNRPC, SNRPD1, SNRPD2, SNRPD3, SNRPE, SNRPF, SNU13, SNW1, SNX9, SON, SPEN, SREK1, SRP9, SRRM1, SRSF1, SRSF10, SRSF11, SRSF2, SRSF3, SRSF4, SRSF6, SRSF7, SRSF8, SRSF9, SSRP1, STT3A, SUB1, SUN2, SUPT16H, SUV39H1, SUV39H2, SUZ12, TAF15, TAF5L, TAF9, TBL3, TECR, TEX10, TFB2M, THOC5, THRAP3, TIMM13, TOP1, TOP2B, TOR1AIP1, TP53, TP53BP1, TPM3, TPR, TRA2A, TRA2B, TRIM21, TRIM24, TRIP12, TRMT10C, TRMT1L, TSLIG3A, TUBGCP2, TXN, U2AF1, U2AF2, U2SURP, UBC, UBE2V1, UBP1, UBTF, UFL1, UHRF1, UPF3B, UQCR10, UQCRC2, URB1, USF1, USP10, USP7, UTP3, UTP6, VAPA, VDAC2, VPS72, WARS1, WDR11, WDR18, WDR3, WDR36, WDR43, WDR5, WDR75, WWP1, XAB2, XPO5, XRN2, YBX3, YEATS4, YTHDC1, YWHAQ, ZC3H4, ZFHX4, ZNF207, ZNF281, ZNF318, ZNF512, ZNF579, ZNF638, ZNF740, ZRANB2
Column: 41586_2022_4598_MOESM3_ESM.xlsx-FLAG-NOL9_IP-Gene_Symbol
Caption: The results of mass spectrometry identification of proteins that co-purify with Flag–WDR18 and Flag–NOL9

Genes (587): A2M, ACAT1, ACOT7, ACTA2, ACTB, ACTR3, ADD1, ADNP, AFG3L2, AGK, AHCY, AHNAK, AIFM1, AKAP8, ALDH3A2, ALDH5A1, ALDOA, ALDOC, ALYREF, ANAPC13, ANAPC16, ANAPC7, ANXA2, AP2B1, APEX1, ARGLU1, ARHGDIA, ARL6IP4, ASH2L, ATP1A3, ATP5F1A, ATP5F1B, ATP5F1C, ATP5F1D, ATRX, BANP, BAZ2A, BBX, BCAM, BCLAF1, BPTF, BRCA1, BRD4, BSG, BUB3, C1QBP, C1orf35, CALD1, CALM1, CALML3, CAMK2B, CAPZA1, CAPZA2, CAPZB, CARHSP1, CBX1, CBX3, CBX5, CCT3, CCT4, CCT7, CCT8, CD2BP2, CDC16, CDC26, CDC27, CDC42EP1, CDCA5, CDK1, CDKN2AIP, CELA3B, CFL1, CHCHD3, CHD4, CHERP, CHP1, CHTOP, CIRBP, CKAP2, CLPB, CLPX, CLTC, CMAS, CNN3, CNP, CORO1C, COTL1, COXFA4, CPSF1, CPSF6, CSNK2A3, CSRP2, CTTN, CUTA, CWC25, DBN1, DDB1, DDX17, DDX21, DDX39B, DDX3X, DDX41, DDX46, DEK, DHX9, DLST, DNAJA1, DNAJA2, DNAJB11, DNAJB6, DNMT1, DNTTIP2, DPF2, DPM1, DR1, DUT, DYNC1H1, EBNA1BP2, EEF1B2, EEF1D, EEF1G, EEF2, EFTUD2, EHMT1, EHMT2, EIF1, EIF4A3, EIF4B, EIF5A, EMD, ENO1, EPB41L2, EPB41L3, ERH, ERP29, ESRRA, EZH2, EZR, FABP3, FABP5, FAF2, FAM133B, FBL, FKBP3, FLNA, FLNB, GAPDH, GCAT, GCN1, GEMIN4, GNAS, GNB3, GRN, GTF2I, GTF3C1, GTF3C2, GTF3C3, GTF3C6, H1-10, H1-2, H1-3, H1-4, H2AC21, H2AC7, H2AX, H2AZ2, H2BC18, H3C1, H4C1, HACD3, HAX1, HBD, HBE1, HDAC1, HDAC2, HDGF, HDGFL2, HELLS, HMGB1, HNRNPA1, HNRNPA2B1, HNRNPA3, HNRNPAB, HNRNPC, HNRNPD, HNRNPDL, HNRNPF, HNRNPH1, HNRNPK, HNRNPL, HNRNPM, HNRNPR, HNRNPU, HNRNPUL2, HSD17B10, HSD17B12, HSP90AA1, HSP90AB1, HSP90B1, HSPA1A, HSPA4, HSPA5, HSPA8, HSPA9, HSPB1, HSPD1, HSPE1, HTATSF1, HYOU1, IGLL1, IGLL5, ILF3, IMPA1, IMPDH2, IPO5, IQGAP1, IRS4, KHDRBS1, KHSRP, KIF2A, KPNA2, LAS1L, LASP1, LDHA, LDHB, LIMA1, LIN7A, LMNA, LMNB1, LMNB2, LRPPRC, LRRFIP2, LUC7L, LUC7L3, LUM, MACROH2A1, MACROH2A2, MAGOHB, MAP1B, MAP4, MARCKSL1, MATR3, MCM3, MCM5, MCM6, MDC1, MDH2, MDN1, ME1, MED4, MFAP1, MICOS13, MKI67, MPRIP, MRE11, MRPL12, MRPL39, MRPL44, MRPL48, MRPL49, MRPL50, MRPL51, MRPL9, MRPS14, MRPS18A, MRPS18B, MRPS22, MRPS5, MSH2, MSH6, MTHFD2, MTPN, MYBBP1A, MYEF2, MYH10, MYH14, MYH9, MYL12B, MYL6, MYL6B, MYLK, MYO1B, MYO1C, NACA, NAP1L1, NCKAP1, NDUFS3, NKAP, NME2, NOL9, NOLC1, NOM1, NONO, NOP2, NOP56, NOP58, NPM1, NSA2, NTPCR, NUCLEOLIN, NUDC, NUDT3, NUMA1, OCLN, P4HB, PAF1, PAICS, PARK7, PARP1, PCBP1, PCBP2, PDIA6, PDS5A, PELO, PELP1, PFDN2, PFN1, PGAM4, PGAM5, PGK1, PHB2, PHF14, PHF8, PHGDH, PIMREG, PKM, PLIN3, PMP2, PNKD, PNN, POGZ, POLDIP3, POLR2A, POLR2E, POLR2F, POLRMT, PPIB, PPP1CC, PRDX1, PRDX2, PRDX4, PRKDC, PRP4K, PRPF19, PRPF31, PRPF38B, PRPF4, PRPF40A, PRPF8, PSIP1, PSMA6, PSMD2, PTBP3, PTCD3, PTMA, PTRH1, PUF60, RAD18, RAD23B, RAD50, RALY, RAN, RBBP7, RBFOX2, RBKS, RBM14, RBM17, RBM25, RBM39, RBMX, RCC2, RCN2, RFC2, RFC4, RFC5, RIF1, RNF2, RNPS1, RPL11, RPL12, RPL13, RPL13A, RPL14, RPL17, RPL18, RPL18A, RPL19, RPL22, RPL23, RPL23A, RPL24, RPL26, RPL27, RPL27A, RPL28, RPL29, RPL3, RPL30, RPL31, RPL34, RPL35, RPL35A, RPL36, RPL36A, RPL38, RPL4, RPL5, RPL6, RPL7, RPL7A, RPL8, RPL9, RPLP1, RPLP2, RPN2, RPS11, RPS12, RPS13, RPS14, RPS19, RPS2, RPS20, RPS23, RPS24, RPS28, RPS3, RPS3A, RPS4X, RPS6, RPS7, RPS8, RRBP1, RSF1, RSL1D1, RSRC1, RSRC2, RSU1, RUVBL1, RUVBL2, RYBP, SAFB, SART1, SBSN, SCAF11, SCRIB, SEC61A1, SEC61B, SENP3, SERBP1, SERPINH1, SERPINI2, SET, SF3A3, SF3B1, SF3B2, SF3B3, SFPQ, SFSWAP, SFXN1, SKP1, SLC25A10, SLC25A13, SLC25A3, SLC25A4, SLC25A5, SLTM, SMARCA1, SMARCA5, SMARCE1, SMC1A, SMC2, SMC3, SMC4, SMNDC1, SMU1, SNRNP200, SNRNP27, SNRNP40, SNRNP70, SNRPA, SNRPB, SNRPC, SNRPD2, SNRPD3, SNRPE, SNRPF, SON, SPEN, SPTAN1, SPTBN1, SRP14, SRP9, SRPRB, SRRM1, SRRM2, SRSF1, SRSF10, SRSF11, SRSF2, SRSF3, SRSF4, SRSF7, SRSF9, SSR1, SSRP1, ST13, STAG1, STIP1, STK38, STOML2, SUB1, SUPT16H, SUPT5H, SYMPK, TAF15, TARDBP, TBCA, TCOF1, TCP1, TEX10, TFG, THRAP3, TIMM23B, TIMM50, TKT, TMEM33, TMOD3, TMPO, TOP1, TOP2A, TOP2B, TP53, TPI1, TPM1, TPM3, TRIM21, TRIM28, TRMT10C, TRRAP, TUBA1B, TUBB, TUBB4B, TUFM, TXN, U2AF1, U2AF2, U2SURP, UBA1, UBC, UBE2V1, UBTF, UHRF1, USP7, VAPA, VBP1, VCP, VIM, VPS29, VTN, WAPL, WARS1, WDR18, WDR5, WTAP, WWP1, XRCC6, YBX1, YBX3, YTHDF3, YWHAB, YWHAE, YWHAG, YWHAQ, YWHAZ, ZBTB33, ZBTB9, ZC3H11A, ZC3H18, ZHX2, ZMYM3, ZMYND8, ZNF148, ZNF207, ZNF326, ZNF512B, ZNF792, ZRANB2
Column: 41586_2022_4598_MOESM3_ESM.xlsx-FLAG-WDR18_IP-Gene_Symbol
Caption: The results of mass spectrometry identification of proteins that co-purify with Flag–WDR18 and Flag–NOL9

Genes (9): DUSP4, FOXQ1, GAPDH, IGFBP3, INSM1, PCDH10, PTF1A, SKOR1, THBD
Column: 41586_2022_4598_MOESM5_ESM.xlsx-Source_Data_Fig_3f-Unnamed_0

Genes (10): DUSP4, FOXQ1, GAPDH, HOXA4, IGFBP3, INSM1, PCDH10, PTF1A, SKOR1, THBD
Column: 41586_2022_4598_MOESM10_ESM.xlsx-Extended_Data_Fig_5c-Unnamed_0

Genes (601): ABCA1, ABCB1, ABCC8, ACER2, ACSF2, ACTL8, ADAMTS14, ADAMTSL2, ADAMTSL4, ADCY1, ADGRL1, ADRA2C, AFAP1L2, AGT, AKT3, ALDH1A1, ALOX12B, AMIGO1, AMOT, ANGPTL2, ANGPTL4, ANK2, ANK3, ANKRD29, ANO3, APCDD1, APLF, APOBEC3C, APOL6, ARHGAP24, ARHGAP26, ARHGEF4, ARL4C, ARMC3, ASPHD2, ATP1A3, ATP8A1, AVPR1A, AXIN2, B3GNT3, B3GNT5, B4GALT6, BCL11A, BCL7A, BHLHE41, BMF, BOC, BPIFB1, BSN, BTG2, C11orf96, C1orf226, C2CD4A, C4BPA, CA9, CABP7, CADPS2, CAMK2N1, CAMKV, CAMSAP3, CARD14, CARMIL2, CASP4, CCDC3, CCDC68, CCDC69, CCL5, CCL7, CCND2, CD163L1, CD247, CDH11, CDH15, CDX2, CEACAM19, CEL, CFAP69, CFB, CFI, CGA, CH25H, CHD5, CHDH, CHN2, CHRD, CHST6, CHST8, CITED1, CKMT1A, CKMT1B, CLEC2B, CLMN, CMTM7, CMTM8, COL15A1, COL17A1, COL2A1, COL6A1, COLGALT2, COX6B2, CP, CPED1, CPLX1, CPVL, CPZ, CR2, CRYL1, CTSH, CXCL1, CXCL10, CXCL16, CXCL8, CYP1A1, CYP27B1, CYP2S1, CYP2W1, CYP4X1, CYRIA, CYSLTR1, CYTIP, DAPK2, DAPL1, DCLK3, DDIT4L, DDN, DENND2A, DEPP1, DGAT2, DHRS9, DIPK1B, DLGAP3, DLX3, DMBX1, DMKN, DMRT1, DNAH1, DNAI3, DOCK8, DOK5, DSC2, DTNA, DUOX1, DUSP23, DUSP4, DUSP6, DUSP9, EDARADD, EDNRA, EEPD1, EGFL7, EGR2, EHF, ELOVL7, EPHA4, EPHB6, EPHX2, EPHX4, ERBB3, ERO1B, ERV3-1, ESPN, ETNPPL, ETV4, ETV5, F12, F2RL1, FAM107A, FAM110C, FAM149A, FAM163A, FAM167A, FAM43A, FAM81A, FAM86B1, FAM86B2, FAM89A, FAT2, FBLN7, FBP1, FBP2, FBXL22, FBXO16, FCHO1, FGD3, FGL1, FLT3LG, FOXO1, FOXQ1, FST, FSTL4, FUT2, FZD10, FZD3, FZD4, FZD7, FZD8, FZD9, GALNT14, GALNT3, GATA3, GBGT1, GBP4, GCHFR, GCNA, GCNT1, GCOM1, GDF15, GDPD1, GEM, GJA3, GLI1, GMPR, GNG4, GOLGA7B, GPC2, GPR141, GPR162, GPR3, GPR4, GPRC5C, GPRIN3, GRIP1, GUCY1A2, H2AC8, H6PD, HAND2, HAS2, HDAC9, HERC5, HERC6, HES2, HEY1, HLA-DPB1, HLA-DQB1, HMCN1, HMGA2, HNF4G, HOMER2, HOXA3, HOXA4, HOXA5, HOXA7, HOXB13, HSD11B2, HSPA6, ICA1, IFIH1, IFIT1, IFIT2, IFIT3, IFITM1, IFNLR1, IGFBP2, IGFBP5, IGSF9, IL17RD, IL18R1, IL19, IL20RA, IL33, IL4R, INSR, INTS6L, ISG20, ISLR, ISLR2, ITGA2, JAKMIP2, JCAD, KBTBD11, KCNH3, KCNJ11, KCNJ2, KCNK2, KCNS3, KCTD16, KIF17, KIF21B, KIF27, KIF5C, KLF15, KLHL31, KREMEN1, KRT5, L3MBTL3, LAMP3, LARGE2, LCN10, LCN2, LGALS9B, LGI2, LGI3, LGR5, LGR6, LINGO1, LIPG, LIPH, LMO2, LONRF1, LONRF2, LPAR1, LPAR3, LRATD1, LRATD2, LRG1, LRRC26, LRRN1, LY6D, LYPD6B, M1AP, MAGED1, MAL2, MALL, MAN1A1, MAPK13, MAPT, MCOLN2, MDFI, MFSD2A, MLPH, MLXIPL, MPZL2, MROH6, MSX2, MTUS1, MTUS2, MUC13, MVB12B, MX1, MX2, MYB, MYEOV, MYO1D, MYRF, N4BP3, NAP1L2, NATD1, NBPF3, NCALD, NCCRP1, NDRG2, NECTIN4, NEO1, NEU4, NFE2L3, NKAIN1, NKD1, NKD2, NOTUM, NOXA1, NPAS2, NPL, NR0B1, NR3C2, NT5E, NTRK2, OAF, OAS2, OASL, OCA2, OLFM2, PAG1, PALD1, PARM1, PCDH1, PCDH7, PCDHB10, PCDHB11, PCDHB16, PCDHB2, PCDHB4, PCDHB8, PCK1, PCSK1, PCSK5, PDCD1, PDE6B, PDE9A, PDGFRA, PDK4, PDX1, PFN4, PGF, PHF21B, PHLDA1, PHOSPHO2, PI15, PIANP, PIGR, PKP1, PLAAT1, PLCB2, PLCG2, PLCXD3, PLEKHA4, PLEKHG1, PLEKHH1, PLIN5, PLLP, PLXNA4, PNMT, PPARG, PPFIA2, PPFIBP2, PPIL6, PPM1E, PRG4, PRICKLE2, PRKAR2B, PRKCQ, PRKD1, PRLR, PRRX1, PTCHD4, PTGFR, PTGS2, PTN, PTP4A3, PTPRG, PTPRO, PTPRU, PTPRZ1, PTX3, PYCARD, RAB11FIP4, RADX, RALGPS1, RAPGEF4, RASAL1, RASGRF2, RASL11A, RASSF5, RASSF6, RBM47, RBP5, RCOR2, REEP6, RET, RGMA, RGS16, RHOU, RIMS3, RNASEL, RNF125, RNF144A, RNF157, RNF43, ROBO2, RPH3AL, RPRML, RRAGD, RSAD2, RUNX3, SACK1B, SAMD5, SATB1, SBSPON, SCARA5, SCEL, SCGB1A1, SCGB3A1, SCN5A, SCUBE1, SDK2, SDR16C5, SEMA6A, SEMA6B, SERPINB3, SERPINB4, SERPINE2, SERTAD4, SFRP2, SH3BGRL2, SH3GL2, SH3RF3, SHC2, SHC4, SHISA2, SHROOM2, SLC12A7, SLC16A10, SLC16A6, SLC16A9, SLC1A1, SLC1A3, SLC27A1, SLC2A4, SLC30A3, SLC34A2, SLC35F1, SLC37A2, SLC38A3, SLC43A1, SLC44A5, SLC6A17, SLC7A2, SLC9A3, SLCO2B1, SLFN5, SMO, SMOX, SMPDL3B, SNCAIP, SNED1, SNX10, SOBP, SORBS1, SP8, SPAG4, SPARCL1, SPINK4, SPINK5, SPN, SPOCK2, SPRY1, SPRY4, SRGAP3, SRPX, ST3GAL6, ST6GAL1, ST6GALNAC2, STEAP1, STEAP2, STK32A, STRA6, SULF2, SVEP1, SYNE3, SYPL2, TBX1, TBX2, TBX3, TCF7L1, TCP11L2, TENM1, TENM4, TESC, TESK2, TGFA, TGIF2, THSD7A, TIAM1, TINCR, TLCD3B, TLE2, TLR5, TMC5, TMC6, TMEM150C, TMEM151A, TMEM171, TMEM190, TMEM200A, TMEM37, TMEM52, TNFRSF19, TNFRSF1B, TNFRSF8, TNFSF10, TNFSF15, TOX2, TPPP3, TRIB2, TRIL, TRPM4, TRPM6, TSLP, TSPAN1, TSPAN11, TSPAN7, TSPAN8, TTYH2, TVP23A, TXNIP, TYRP1, UBE2L6, UNC13A, UNC5B, UNC5C, UNC5D, USH1C, VANGL2, VASH2, VEGFC, WDR86, WFDC2, WIPF3, WNT11, WNT6, XYLT1, YBX2, ZBTB18, ZC3H12D, ZDHHC23, ZIC1, ZNF114, ZNF385B, ZNF395, ZNF467, ZNF516, ZNF618
Column: 41586_2022_4598_MOESM14_ESM.xlsx-Extended_Data_Fig_9a-siTEX10_upreg; 41586_2022_4598_MOESM14_ESM.xlsx-Extended_Data_Fig_9d-siTEX10_upreg

Genes (706): ABCA1, ABCB1, ABCC6, ABCC8, ACBD7, ACSF2, ACSS2, ACTL8, ADAM11, ADAMTSL2, ADAMTSL4, ADCY1, ADGRA2, ADGRL1, ADGRL3, ADORA1, ADPRH, ADRA2C, AFAP1L2, AGT, AHR, AIF1L, AKT3, ALDH1A1, ALDH1A3, ALOX12B, ALPK3, ALX4, AMIGO1, AMOT, ANGPTL2, ANGPTL4, ANK2, ANPEP, APBA1, APCDD1, APLF, APOBEC3C, ARHGAP24, ARHGAP26, ARHGAP30, ARHGEF25, ARHGEF4, ARL4C, ARMC3, ARNT2, ARRB1, ASPHD2, ATG16L2, ATP1A3, ATP8A1, AVPR1A, B3GNT5, B4GALNT3, B4GALT6, BACH2, BAIAP3, BCL7A, BCORL1, BEX2, BHLHE41, BMF, BOC, BPIFB1, BSN, C11orf96, C14orf132, C16orf89, C1QL4, C1orf115, C1orf226, C2CD4A, C2CD4B, C4BPA, CA9, CABP7, CACNA1C, CACNA1H, CADM1, CADM4, CADPS2, CAMK2N1, CAMK2N2, CAMKV, CAMSAP3, CARD14, CARMIL2, CCDC3, CCDC69, CCL7, CCND2, CD101, CD163L1, CD247, CD33, CDC42EP5, CDH11, CDH15, CDX2, CEACAM1, CEL, CFB, CFI, CH25H, CHDH, CHGB, CHN2, CHRD, CHRM3, CHST6, CITED4, CKMT1A, CKMT1B, CLDN11, CLDN23, CLDN3, CLMN, CMTM7, CMTM8, COL17A1, COL2A1, COL6A1, COL6A3, COLGALT2, CORO7, CP, CPEB1, CPED1, CPLX1, CPZ, CR2, CTSH, CTTNBP2, CXCL1, CXCL8, CYGB, CYP1A1, CYP2S1, CYRIA, CYS1, CYTIP, DAPK2, DAPL1, DCHS1, DDIT4L, DDN, DENND2D, DEPP1, DGAT2, DHRS3, DHRS9, DIPK1B, DIRAS1, DLGAP3, DLX3, DLX4, DMKN, DMRT1, DNAAF3, DNAAF4, DNAH1, DNAH2, DOCK8, DOK5, DPYSL5, DSC2, DUOX1, DUSP15, DUSP4, DUSP6, DUSP9, EDA, EDARADD, EDNRA, EEPD1, EFHD1, EFNA3, EGFL7, EGR1, EGR2, EHF, ELOVL2, ENHO, EPHA4, EPHB3, EPHB6, EPHX2, EPHX4, ERBB3, ERO1B, ESPN, ESYT3, ETNK2, ETV4, ETV5, EXPH5, F12, F2RL1, FAM107A, FAM110B, FAM110C, FAM110D, FAM149A, FAM163A, FAM167A, FAM184A, FAM78A, FAM81A, FAM89A, FAT2, FBLN7, FBP1, FBP2, FBXL22, FBXO27, FCHO1, FGD3, FGF18, FGF5, FGFBP1, FGFR4, FIBIN, FKBP1B, FLRT3, FOS, FOSB, FOXD1, FOXO1, FRAT1, FREM2, FRMD3, FST, FSTL4, FUT2, FZD10, FZD3, FZD4, FZD7, FZD8, G0S2, GAD1, GALNT14, GALNT3, GALNT6, GATA3, GBGT1, GBP4, GCNA, GCNT1, GCOM1, GDF15, GDPD1, GEM, GJA3, GJA5, GLCE, GLDC, GMPR, GNAO1, GNAT2, GNG4, GOLGA7B, GPC4, GPM6B, GPNMB, GPR141, GPR162, GPR3, GPR4, GPRC5C, GPRIN3, GRID2, GRIP1, GRM8, H2AC8, HAPLN3, HAS2, HCN3, HDAC9, HES2, HEY1, HEY2, HIC1, HLA-DQB1, HLF, HLX, HMCN1, HMGA2, HOMER2, HOXA3, HOXA5, HOXA7, HRH3, HSPA6, ICA1, IGFBP2, IGFBP5, IGFBPL1, IGSF9, IL17RD, IL18R1, IL19, IL20RA, IL33, INPP5J, INSR, INTS6L, ISLR, ISLR2, ITGA2, ITGA4, JAKMIP2, JCAD, KBTBD11, KCNC1, KCND1, KCNE3, KCNH3, KCNIP3, KCNJ11, KCNJ2, KCNK2, KCNMB4, KCNS3, KCTD16, KIF17, KIF21B, KISS1R, KIT, KLF15, KLHL24, KREMEN1, KREMEN2, KRT15, KRT5, LAMP3, LARGE2, LCP1, LGI2, LGI3, LGR6, LINGO1, LIPG, LONRF1, LPAR1, LPAR2, LPAR3, LRATD1, LRATD2, LRG1, LRIG1, LRRC26, LRRN1, LRRN2, LY6D, LY75, LYPD6B, M1AP, MAF, MAGED1, MAL2, MAN1A1, MAN1C1, MAPK13, MAPK8IP2, MAPT, MATK, MDFI, MERTK, MFSD2A, MGAT4A, MGP, MLPH, MLXIPL, MMP15, MNX1, MPZL2, MSX2, MUC5B, MVB12B, MYB, MYEOV, MYO1D, MYRF, NAP1L2, NATD1, NBPF3, NBPF6, NCALD, NDRG2, NECTIN4, NEO1, NEU4, NFASC, NFATC1, NFE2, NFE2L3, NFKBIZ, NKAIN1, NKD1, NKD2, NKX6-1, NMNAT2, NOS1AP, NOTUM, NOXA1, NPAS2, NPTXR, NR3C2, NRARP, NT5E, NTN1, NTNG1, NTNG2, NTRK2, NWD1, OAF, OLFM2, ORAI3, PAG1, PALD1, PAQR8, PAQR9, PARD6G, PARM1, PCDH1, PCDHB11, PCDHB12, PCDHB16, PCDHB2, PCDHB4, PCDHB8, PCSK1, PCSK5, PCSK6, PCSK9, PDCD1, PDE5A, PDE9A, PDGFRA, PDK4, PDZD4, PECAM1, PFN4, PGBD5, PGF, PHLDA1, PHOSPHO2, PI15, PI3, PIANP, PIGR, PIK3R1, PIP5K1B, PKP1, PLA2G3, PLAAT1, PLAT, PLCB2, PLCG2, PLEKHA4, PLEKHH1, PLIN4, PLLP, PLP1, PLXNA4, PNMT, PODXL2, POU3F2, PPARG, PPFIA2, PPFIBP2, PPM1E, PPM1L, PPP1R14C, PRDM13, PRDM8, PRICKLE2, PRKAR2B, PRKCQ, PRKD1, PRLR, PROM1, PRRX1, PRTG, PTCH2, PTGFR, PTGS2, PTH2R, PTP4A3, PTPRB, PTPRG, PTPRO, PTPRU, PTPRZ1, PYCARD, RAB11FIP4, RAB17, RAB26, RADX, RAMP2, RANBP3L, RAPGEF4, RARB, RASAL1, RASGEF1A, RASGRF2, RASL11A, RASSF2, RASSF5, RBM47, RBP4, RBP5, REEP6, RGMA, RGS16, RHEBL1, RHOU, RIMKLA, RIMS3, RIMS4, RNF125, RNF144A, RNF157, ROBO2, RPH3AL, RPRML, RRAD, RRAGD, RTN4RL1, RUNX3, SAMD5, SATB1, SBK1, SBSPON, SCARA5, SCG2, SCGB1A1, SCGB3A1, SCUBE1, SCUBE3, SDK1, SDR16C5, SEMA6A, SEMA6B, SEMA6C, SERPINA1, SERPINB3, SERPINE2, SERPINF2, SERPING1, SERTAD4, SFRP2, SGSM1, SH3RF3, SHANK3, SHC3, SHC4, SHF, SHISA2, SHISA3, SLC12A5, SLC13A4, SLC16A6, SLC16A9, SLC17A7, SLC1A3, SLC27A1, SLC29A4, SLC2A4, SLC34A2, SLC35F1, SLC35G6, SLC37A2, SLC38A3, SLC44A5, SLC4A3, SLC6A17, SLC7A8, SLIT2, SLITRK6, SMAGP, SMO, SMOX, SMPDL3B, SNCAIP, SNED1, SNX10, SOBP, SORBS1, SOWAHA, SP8, SPARCL1, SPINK5, SPN, SPOCK2, SPRY1, SPRY2, SPRY4, SPTBN4, SRGAP3, SRPX, SRRM3, ST3GAL6, ST6GAL1, ST6GALNAC2, STEAP1, STEAP2, STK32A, STMN3, STOX1, STRA6, SULF2, SV2A, SVEP1, SYCP2, SYNE3, SYNGR1, SYP, SYPL2, SYT7, TBX2, TCF4, TCF7L1, TCP11L2, TENM1, TENM4, TENT5C, TERT, TESC, TESK2, TEX15, TEX19, TGFA, TGIF2, THSD1, THSD7A, TIAM1, TJP3, TLCD3B, TLE2, TM7SF2, TMC5, TMC8, TMEM100, TMEM145, TMEM150C, TMEM151A, TMEM170B, TMEM171, TMEM190, TMEM198, TMEM200A, TMEM256, TMEM37, TMEM86A, TMOD2, TMSB15A, TNFAIP6, TNFRSF1B, TNFRSF8, TNFSF10, TNFSF15, TOX2, TRAPPC6A, TRIB2, TSLP, TSPAN11, TSPAN33, TSPAN7, TTPA, TTYH2, TXNIP, UBE2L6, UNC13A, UNC5B, UNC5C, USH1C, USH1G, VANGL2, VASH1, VASH2, VGF, VIPR1, VSIG2, WASF3, WDR31, WDR86, WFDC2, WIPF3, WNK2, WNT6, XYLT1, YBX2, ZBTB12, ZC3H12D, ZFHX2, ZNF114, ZNF385B, ZNF395, ZNF467, ZNF488, ZNF516, ZNF618, ZNF709, ZNF711
Column: 41586_2022_4598_MOESM14_ESM.xlsx-Extended_Data_Fig_9a-siLAS1L_upreg; 41586_2022_4598_MOESM14_ESM.xlsx-Extended_Data_Fig_9c-siLAS1L_upreg

Genes (735): ABCA1, ABCB1, ABCC8, ACER2, ACP3, ADAMTS14, ADAMTS3, ADAMTS7, ADAMTS9, ADGRL1, ADIRF, ADORA1, ADPRH, AFAP1L2, AGT, AGTR1, AHR, AKR1C1, AKT3, ALOX12B, ALPK1, AMIGO1, AMOT, ANGPTL2, ANGPTL4, ANK2, ANK3, ANO3, ANPEP, ANTXR2, APBA1, APCDD1, APOBEC3C, APOL1, APOL3, APOL6, AREG, ARHGAP24, ARHGAP26, ARHGAP30, ARHGEF16, ARHGEF3, ARHGEF4, ARL4C, ARNT2, ARRB1, ARSG, ASPHD2, ATP1A3, AVPR1A, AXIN2, B3GNT3, B3GNT5, B4GALNT3, B4GALT6, BHLHE41, BICDL1, BOC, BPIFB1, C11orf96, C16orf89, C1QTNF2, C2CD4A, C2CD4B, C4BPA, C6orf141, CA9, CACNA1C, CADM2, CADPS2, CALCRL, CAMK2N1, CAMK2N2, CAMKV, CAMSAP3, CARD14, CASP1, CASP4, CCDC68, CCDC69, CCL5, CCL7, CCND1, CD163L1, CD180, CD247, CD33, CDC42EP5, CDCP1, CDH11, CDH15, CDKN1A, CDX2, CEACAM1, CFB, CFI, CGA, CH25H, CHI3L1, CHL1, CHN2, CHRD, CHRM3, CHST2, CHST6, CHST8, CIMIP2C, CKMT1A, CLCA2, CLDN23, CLDN4, CLEC2B, CLMB, CLMN, CMTM7, CMTM8, COL15A1, COL17A1, COL6A1, COL6A3, CORO7, COX20, COX6B2, CP, CPED1, CPLX1, CR2, CRIP3, CTAGE6, CXCL1, CXCL10, CXCL16, CXCL2, CXCL3, CXCL8, CYB5R2, CYBB, CYGB, CYP1A1, CYP26B1, CYP2S1, CYP2W1, CYP39A1, CYP4F11, CYP4V2, CYP4X1, CYRIA, CYSLTR1, CYSRT1, CYTIP, DAPK2, DAPL1, DDIT4L, DDX60, DENND2A, DENND2D, DEPP1, DHRS3, DHRS9, DHX58, DLX3, DMKN, DMRT1, DNAAF3, DNAAF4, DNAH1, DOK5, DPYSL5, DSC2, DTNA, DUOX1, DUSP23, DUSP4, DUSP6, DUSP9, EDA, EDARADD, EDNRA, EEPD1, EGFL7, EGR2, EHF, ELMO1, ELOVL2, ELOVL7, ENPP4, EPGN, EPHA4, EPHB2, EPHB3, EPHB6, EPHX4, ERBB3, EREG, ERO1B, ESPN, ETV1, ETV4, ETV5, EXPH5, F2RL1, FAAH2, FABP2, FAM107A, FAM110D, FAM167A, FAM81A, FAM86B1, FAM89A, FAT2, FBLN7, FBP1, FBP2, FBXO2, FBXO27, FDXR, FGD3, FGF18, FGF5, FGL1, FKBP1B, FLT3LG, FMOD, FOS, FOSL1, FOXO1, FOXQ1, FREM2, FRMD4B, FST, FSTL4, FURIN, FUT2, FZD10, FZD3, FZD4, FZD7, FZD8, GALNT3, GALNT6, GAP43, GATA3, GBGT1, GBP4, GCH1, GCHFR, GCNT1, GCOM1, GDF15, GDPD1, GEM, GJA3, GJA5, GJB2, GLCE, GLI1, GMPR, GNA15, GNAO1, GNG2, GNG4, GOLGA7B, GPC2, GPNMB, GPR141, GPR162, GPR3, GPR4, GPR63, GPRC5C, GPRIN3, GRB14, GRID2, GRIP1, GRM2, GRM8, GSAP, H1-5, HAS2, HDAC9, HELZ2, HERC5, HERC6, HES2, HES7, HEY1, HHIPL2, HLA-DPB1, HLA-DQB1, HLA-DRB1, HLF, HMCN1, HMGA2, HOMER2, HOXA1, HOXA3, HOXA4, HOXA5, HOXA7, HS3ST1, HSD11B2, HSPA6, HTR7, IDO1, IFI27, IFI44, IFIH1, IFIT1, IFIT2, IFIT3, IFITM1, IGFBP2, IGFBP5, IGSF9, IL17RD, IL18R1, IL19, IL1RN, IL20RA, IL22RA1, IL33, IL4R, IL6, IL6R, IL7, IMMP1L, INSR, INSYN2B, INTS6L, IRAK2, IRF1, ISG15, ISG20, ISLR, ISLR2, ITGA10, ITGA2, ITGA4, JAKMIP2, JAKMIP3, JCAD, KCND1, KCNIP1, KCNJ11, KCNJ12, KCNJ2, KCNK2, KCNMB4, KCNS3, KCTD16, KIF21B, KIF5C, KLF15, KLHDC7A, KLHDC7B, KREMEN1, KRT5, L3MBTL3, LAMP3, LANCL3, LAPTM5, LARGE2, LCN10, LCN2, LCP1, LGALS9B, LGI3, LGR6, LINGO1, LIPG, LIPH, LMO2, LONRF2, LPAR1, LPAR3, LRATD1, LRATD2, LRG1, LRIG1, LRRK2, LSAMP, LY6D, LYNX1, LYPD6B, M1AP, MAFF, MAL2, MALL, MAN1A1, MAN1C1, MAOB, MAPK13, MAPK8IP2, MAPT, MCF2L, MDFI, METTL27, MFSD2A, MGAT4A, MGP, MLPH, MLXIPL, MMP1, MPV17L, MPZL2, MSX2, MT1F, MTMR7, MTUS1, MTUS2, MVB12B, MX1, MX2, MYB, MYEOV, MYH15, MYO1D, MYRF, N4BP3, NAP1L2, NDRG2, NECTIN4, NEO1, NEU4, NFE2L3, NFKBIZ, NIPAL4, NKAIN1, NKAIN2, NKD1, NKD2, NKX6-1, NOTUM, NOX5, NOXA1, NPAS2, NPFF, NPL, NR0B1, NT5E, NTNG2, NTRK2, NUDT18, OAF, OAS1, OAS2, OASL, OCA2, OLFM2, OSMR, OSR1, PAG1, PAK6, PALD1, PAQR5, PAQR8, PARM1, PCDH1, PCDH7, PCDHB11, PCDHB16, PCDHB2, PCDHB4, PCDHB8, PCDHGA9, PCDHGB2, PCDHGC3, PCK1, PCSK5, PDCD1, PDE2A, PDE9A, PDGFRA, PDIA2, PDK4, PDX1, PFN4, PGF, PHLDA1, PHOSPHO1, PIGR, PIK3AP1, PKIA, PKP1, PLAAT4, PLAT, PLCB2, PLCG2, PLEK2, PLEKHA4, PLEKHG1, PLEKHH1, PLIN5, PLLP, PLP1, PNMA8A, PNMT, PNPLA5, PPARG, PPM1E, PRDM1, PRDM8, PRG4, PRICKLE2, PRKAR2B, PRKD1, PRLR, PRR15, PRRX1, PRRX2, PSCA, PTGFR, PTGS2, PTN, PTP4A3, PTPRG, PTPRO, PTPRU, PTPRZ1, PTX3, PYCARD, RAB11FIP4, RAB17, RAB27B, RAB38, RAC2, RADX, RALGAPA2, RAP1GAP, RAPGEF4, RASAL1, RASGRF2, RASL11A, RASSF2, RASSF5, RASSF6, RASSF9, RBM47, RBP5, RDH10, REEP6, RENBP, RET, RGS16, RHBDF2, RHEBL1, RHOU, RIGI, RIMS3, RNASEL, RNF125, RNF144A, RNF157, RNF224, RNF43, ROBO2, RORA, RORC, RPH3AL, RPRML, RRAGD, RSAD2, RSPO3, RTN1, RUNDC3A, RUNX2, RUNX3, S1PR1, SAMD9L, SATB1, SBSPON, SCARA5, SCEL, SCGB1A1, SCIN, SCUBE1, SDK1, SDR16C5, SEC14L2, SEMA3A, SEMA4B, SEMA6A, SEMA6B, SERPINA1, SERPINB3, SERPINE2, SERPINF2, SERPING1, SERTAD4, SFRP2, SGSM1, SH3BGRL2, SH3RF3, SH3TC2, SHANK2, SHC3, SHC4, SHISA2, SHISA3, SHROOM2, SLAIN1, SLC15A3, SLC16A6, SLC16A9, SLC17A7, SLC1A1, SLC1A3, SLC27A1, SLC35F1, SLC38A3, SLC47A2, SLC6A17, SLC6A20, SLC7A2, SLC7A8, SLC9A7, SLCO2B1, SLFN5, SLIT2, SLITRK6, SMAGP, SMOX, SMPDL3B, SNCAIP, SNED1, SNX10, SOBP, SORBS1, SOX13, SOX7, SP8, SPARCL1, SPINK4, SPINK5, SPN, SPP1, SPRY1, SPRY2, SPRY4, SPTA1, SRGAP3, SRPX, ST3GAL6, ST6GAL1, ST6GALNAC1, ST6GALNAC2, STEAP1, STEAP2, STK32A, STRA6, SULF1, SULF2, SVEP1, SYNE3, SYPL2, SYT7, TACR1, TBX2, TBX20, TCAF2, TCF4, TCF7L1, TENM1, TENM4, TENT5C, TESC, TEX15, TGFA, TGFBR2, THSD1, THSD7A, TIAM1, TLCD3B, TLR3, TLR5, TMC5, TMC6, TMEM100, TMEM150C, TMEM154, TMEM171, TMEM190, TMEM200A, TMEM255B, TMEM37, TMT1B, TNFAIP6, TNFRSF10C, TNFRSF14, TNFRSF1B, TNFRSF8, TNFSF10, TNFSF11, TNFSF15, TNNT1, TOX2, TRANK1, TRIB2, TRIL, TRPM4, TSLP, TSPAN1, TSPAN11, TSPAN7, TSPAN8, TTPA, TTYH2, TYRP1, UBE2L6, UNC13A, UNC5B, UNC5C, USP18, VEGFC, VGF, VIPR1, VWA5A, WASF3, WFDC2, WIPF3, WNT11, WNT16, WNT6, XDH, XYLT1, ZBTB7C, ZC3H12D, ZDHHC23, ZFYVE28, ZNF385B, ZNF395, ZNF442, ZNF467, ZNF516, ZNF618
Column: 41586_2022_4598_MOESM14_ESM.xlsx-Extended_Data_Fig_9a-siNOL9_upreg; 41586_2022_4598_MOESM14_ESM.xlsx-Extended_Data_Fig_9b-siNOL9_upreg

Paper: PMC8986528 (part 1 of 7)
